Paper: PMC5896562 (part 55 of 67)
Gene lists read by software from the paper's tables and supplementary files (Rummagene). Names were converted to human gene symbols, whatever the organism studied; row order is not kept.

Column: NIHMS882515-supplement-Supp_Table_4.xlsx-GSEA_Genesets_Analyzed-MRPL27
Caption: to annotate differentially enriched biological pathways (Fig. 2b, c, Extended Data Fig. 4, and **Supplementary Table 4a–f**)
Genes (337): ACKR3, ACVR2B, ADARB2, ADGRG6, ADRB2, AFAP1, AGL, AIRIM, AKAP13, ALDH3A2, ALDH4A1, AMIGO1, ANXA1, ANXA7, AP3S1, ARHGAP19, ARPC1A, ASNS, ATG4B, ATP1A1, BIN1, BIRC3, BLVRB, BRWD1, C17orf58, C19orf53, CASP7, CCND1, CCT8, CD200, CD46, CD55, CDC20, CDC37L1, CDC42, CDIP1, CDK5, CDK7, CDKN2B, CEBPD, CEBPG, CHMP4A, CKS1B, CKS2, CLIP4, CLSTN1, COX5A, CPSF1, CRYL1, CSNK2B, CSPP1, CTR9, CTSV, CYP1B1, DAAM1, DAPK3, DCAF1, DCXR, DDAH1, DECR1, DGAT1, DGKB, DHRS7, DHRS7B, DLG4, DLGAP5, DR1, DTL, DTNBP1, DUSP28, DUSP3, DYNC1H1, DYNLT1, DZIP3, EFNA4, ELL2, EML6, ENTPD4, ENTREP1, EPB41L4A, ERBB2, ETAA1, ETNK1, EVPL, EXOSC1, EXT1, EXT2, FAM120AOS, FAM89A, FARP2, FEN1, FGFR4, FKBP3, FLOT1, FMO5, FOXJ2, FXYD3, GCSH, GEMIN6, GLYCTK, GNAI1, GPATCH4, GPNMB, GPR180, GSPT2, GTF3A, H2AC8, HDHD3, HECTD1, HEY1, HIPK3, HIVEP3, HMGCR, HNRNPK, HOXD4, HS3ST3B1, IARS1, IARS2, IFIT3, IFNAR2, IL13RA1, IL17RB, ILRUN, IMP4, INTS9, IRAK1, IRF7, ISCU, ITGA7, ITGB5, ITSN2, IWS1, JAK2, KCNE4, KDM4B, KIF22, KLF16, KLF3, KNSTRN, KTN1, LAMTOR3, LCLAT1, LCTL, LIMK2, LLGL2, LMAN1, LOXL2, LPCAT2, LPCAT3, LRP6, LRRFIP1, LTBP4, MAG, MAN1A2, MAP3K10, MAP4K4, MBNL2, MCM6, MEN1, METAP1, MFAP3L, MIA, MICALL1, MIPEP, MLLT11, MMUT, MRPL13, MRPL19, MRPL3, MSH3, MTMR4, MTUS1, MYH9, MYL12A, NAV3, NDFIP1, NDRG1, NDUFB9, NDUFS8, NECAP2, NEK7, NEK8, NENF, NFATC2, NFIL3, NFYA, NIF3L1, NIPSNAP1, NLRX1, NOTCH4, NPAT, NR2C2AP, NR2F1, NR3C2, NSFL1C, OGA, OGDH, OSR2, PAIP1, PARD3, PATZ1, PAWR, PCSK6, PDCD4, PDK1, PEX3, PEX5L, PFKL, PHC1, PHF11, PIGF, PIGZ, PITPNM1, PLAUR, PLCB3, PNRC1, POLE, POLI, POSTN, POU6F1, PPIA, PPP2R5E, PRDM4, PRKCE, PROM1, PRPS2, PSEN2, PSIP1, PSMB9, PSMC2, PTPRCAP, PTPRJ, PTPRM, QSOX1, RAD54L, RARS1, RASGRP3, RCAN1, RCC1, RCOR3, RESF1, RFC5, RHOB, RHOC, RIMS3, RMC1, RND1, RNF220, RPA4, RPL14, RPL22L1, RPL8, RPP38, RPRD2, RPS3A, RRAGD, RTF2, RTRAF, S100A1, SAMD4A, SAP30, SBF1, SDCBP, SDCBP2, SEC61B, SEL1L, SELL, SHMT1, SLC16A1, SLC1A5, SLC25A11, SLC25A4, SLC2A6, SLC30A1, SLC35E3, SLC3A2, SLC4A3, SLC5A6, SLIT1, SMG6, SMG7, SMN1, SMYD5, SORL1, SREBF1, SRGN, SRPK2, SSR1, ST3GAL6, STAMBP, STIM1, STK16, TADA2B, TANK, TCF4, TDG, TGFB2, THYN1, TLN2, TMED9, TMF1, TMX1, TPP1, TPR, TRIB3, TRIM6, TSEN34, TSNAX, TSPAN15, TSPAN7, TTC17, TUBB2B, TWF1, TWF2, UBA2, UBE2W, UBR3, UGCG, UHRF2, VDR, VPS35, WARS1, XPR1, YWHAE, ZBTB14, ZFP36L2, ZFP41, ZFX, ZNF202, ZNF302, ZNF33A, ZNF507, ZNF747, ZNF780B, ZNF85, ZNHIT3, ZWINT

Column: NIHMS882515-supplement-Supp_Table_4.xlsx-GSEA_Genesets_Analyzed-NDUFB10
Caption: to annotate differentially enriched biological pathways (Fig. 2b, c, Extended Data Fig. 4, and **Supplementary Table 4a–f**)
Genes (333): AASS, ABHD16A, ACOX1, ACOX3, ACSM3, ACTR3, ACVR2A, ADAM9, ADGRG6, ADM, ADRB2, AKAP19, AKR7A3, ALDH6A1, AMFR, AMIGO2, ANGPTL2, ANKS6, ANXA7, ARAF, ARHGAP35, ARHGEF18, ARID5A, ATAD2, ATF4, ATG4A, ATP5MC2, ATP5PD, AVEN, BAZ1B, BBS2, BCLAF1, BET1L, BHLHE40, BMPR1B, BORCS7, BPHL, BPTF, CAD, CBR3, CBX1, CCDC28A, CCDC88A, CCDC88C, CCNH, CD109, CD320, CD55, CD81, CDH2, CDIP1, CDK2, CDK5, CDK5R1, CDKN2C, CETN3, CHERP, CHRM1, CITED2, CLIP2, COCH, COPS3, CRCP, CTBP2, CTTNBP2, CUX1, CYP1B1, CYP2J2, CYP4V2, DAPK3, DCPH1, DDIT3, DEPTOR, DLG5, DNAAF10, DSC2, DSCC1, DSEL, E2F1, ECM1, EGLN1, EHD4, EIF2B1, EIF4B, ELOVL7, EMC1, ERP44, EXO1, EXOC3, EXOSC10, EXT2, FAM193A, FARP1, FASN, FGFR1, FGFR3, FKBP4, FRYL, FXYD5, GDPD5, GGH, GIT2, GJB2, GLCE, GLIS3, GLUL, GMPR, GNB5, GOPC, GOSR2, GPM6B, GPR160, GRK4, GSN, GSS, H1-2, H2AZ2, HELZ, HES4, HMGB1, HMOX1, HNRNPA1, HNRNPDL, HNRNPR, HOMER3, HOXB13, HPRT1, HSP90AB1, HUWE1, IFI30, IFITM3, IKBKB, IKBKE, IMPA2, INTS1, IRF7, ITPR1, JUNB, KAT6B, KEAP1, KIF20A, KIF23, KLC1, KLHL3, KPNB1, KRABD4, LANCL1, LDLR, LIF, LIG1, LNPK, LPXN, LRIF1, LRMDA, LRP6, LRP8, LRRFIP1, MAN2B1, MAP3K10, MARF1, MCAM, MCFD2, MED22, MEST, MGST3, MICALL1, MICALL2, MNS1, MRPL50, MRPS27, MTCH1, MTF1, MTHFD1L, MYC, MYH14, MYLIP, NCLN, NDST1, NDUFB3, NDUFS3, NEK4, NF1, NFATC3, NFYA, NKX3-2, NOL6, NPM1, NQO2, NRGN, NUP210, OAZ2, ORC1, OSBPL9, OSCP1, PA2G4, PARL, PAWR, PAX8, PCBP1, PCBP4, PCDH7, PCGF6, PDE4DIP, PDS5B, PGGT1B, PHF3, PIAS1, PIGB, PIGG, PKM, PKN2, PLAUR, PLCD1, PLEKHA2, PLPP1, PLRG1, PMP22, PNMA1, PNPT1, POLE2, PPP1CA, PPP1R12B, PPP1R14A, PPP1R15A, PPP2R2A, PPP2R5E, PPP3CC, PRKCA, PRKD3, PRPS1, PSMB10, PTN, PTPRF, PWP1, RAB11A, RAB3D, RAC3, RARRES1, RASSF2, RB1, RBM8A, RBMXL1, RFC2, RHOB, RIC1, RILP, RPA3, RPL9, RPRD1A, S100A10, SAP30, SDC2, SDHC, SENP3, SEPHS2, SERPINF1, SERTAD3, SFSWAP, SH3GLB1, SHMT1, SLBP, SLC25A11, SLC45A4, SLC7A5, SLIT2, SMARCA2, SMG5, SNRPB, SNRPD3, SOD1, SOX4, SPCS3, SRP68, SRPK1, SRSF10, SRXN1, SSPN, STON1, STX12, STX18, STXBP6, SYNPO, TACC1, TCIRG1, TDRD3, TDRD7, TERT, TEX2, TEX261, TFAM, TFAP2A, TGFB1I1, TMED5, TMEM129, TMEM177, TMF1, TMPO, TMSB4X, TNFAIP3, TPCN2, TRAPPC14, TRAT1, TRIB2, TRIM26, TRIM8, TSC22D3, TSNAX, TSPAN6, TSPAN8, TSPAN9, TSR1, TUBGCP3, TYRO3, UAP1L1, USP18, VCF2, VGLL4, VTI1B, WAC, WDR48, WRN, WSB2, XKR8, XRCC1, YAP1, YIPF5, YTHDC1, ZMYND11, ZNF267, ZNF277, ZNF319, ZNF33B, ZYX

Column: NIHMS882515-supplement-Supp_Table_4.xlsx-GSEA_Genesets_Analyzed-ATP5L
Caption: to annotate differentially enriched biological pathways (Fig. 2b, c, Extended Data Fig. 4, and **Supplementary Table 4a–f**)
Genes (335): AARS1, ABCB9, ABCC4, ABL1, ABT1, ACO1, ACOT7, ACSS1, ADAM17, ADH5, AKAP9, AKT3, ALDH5A1, ANAPC15, ANAPC5, AP1S3, AR, ARF6, ARHGAP26, ARHGAP35, ARIH1, ARPC1B, ASCC3, ATF7IP, ATN1, ATP11A, ATP1B3, AVEN, BCHE, BCL6, BDH2, BHLHE41, BMPR1A, BTBD2, BTG1, BUB3, C1orf56, CAMK1, CAPN2, CAPRIN1, CASP8, CCDC25, CCND1, CD55, CDK16, CDK2, CDK5RAP2, CDK5RAP3, CDK9, CENPA, CETN3, CHD4, CHEK1, CKLF, CLK3, CLTB, CMTR2, CPE, CPM, CPXM1, CREB5, CRKL, CST3, CTNNA1, CTSA, CTSH, CUL7, CXCR4, DACH1, DACT3, DAPK3, DDAH2, DDX11, DENND2B, DHRS2, DIPK1A, DIS3L, DLG4, DMXL2, DNAJC9, DOP1B, DPH1, DPH3, DPYSL5, DTX3L, DUSP2, DUT, E2F1, EDF1, EFHD2, ENC1, EPOR, ERCC4, ERI1, ERN1, ESPN, FABP7, FAM111A, FAM168B, FANCL, FBXW7, FEZ1, FGFR4, FHIP2A, FNDC3A, FNDC3B, FOSL1, FYN, GAA, GATM, GLG1, GLO1, GLRX5, GNA11, GNAZ, GPD1L, H2BC5, H3C2, H3C7, HESX1, HEY2, HIPK3, HNRNPH1, HS3ST3B1, HSD17B4, HSP90B1, HSPA14, HSPE1, IDE, IFIT1, IFITM1, IGF1R, IQCH, IRF2, ITFG2, ITGAE, JOSD1, KDM1A, KHDRBS1, KIF3C, KIF9, KLF5, KLHL5, KLHL9, KNSTRN, KRAS, LAMC3, LEPROT, LHX2, LMNB1, LMO1, LRBA, LSM3, LYPLA1, MAP4, MARK4, MATCAP2, MCM5, MCM6, MCM7, MCRIP2, ME2, MED22, MGST3, MICA, MICAL2, MIF, MLH3, MPZL2, MR1, MROH1, MRPS16, MTF2, MTG2, MTHFD1, MYLIP, MYO1E, NAA20, NAA30, NAB1, NAGA, NAV3, NBN, NCAPH, NDC1, NDC80, NDUFS3, NEK6, NEU1, NFKBIA, NOC4L, NRL, NSFL1C, NUP205, NUP98, ORC2, OSBPL8, P4HA1, PAX8, PCSK7, PDCD6IP, PDE7A, PDGFD, PDGFRA, PDK1, PFKP, PGD, PGF, PGPEP1, PHF19, PIGC, PIGY, PIK3CB, PKP4, PLK2, PLK4, PLXNA1, PNKP, POLA1, POLD4, POLR1G, POP4, PPP1CB, PPP2R1A, PRDX4, PRKCZ, PRMT5, PRR13, PRRG1, PSEN1, PSMC1, PSMD13, PSMD14, PTCH1, PTPRG, PTPRK, PURA, QKI, QRSL1, RAB14, RAB6C, RABGGTA, RALBP1, RARG, REPIN1, RFC3, RFC5, RND1, ROR1, RPA1, RPL10, RPL37A, RPS3A, RTF1, S100A11, SAMM50, SCG5, SCIN, SCYL3, SEC61A2, SETD4, SFRP1, SGCD, SHCBP1, SIAH1, SKIC2, SLC12A2, SLC1A4, SLC2A1, SLC2A11, SLC31A1, SLC5A6, SLC7A1, SLC7A5, SLC9A8, SMOX, SNRPD1, SOD3, SOS1, SOX7, SRGAP1, SSPN, SSR2, STK25, STON1, SUPT3H, SUV39H1, SVIL, TAGLN2, TBX2, TCTA, TF, TFAP2A, TJP2, TMBIM4, TMED3, TMEM260, TMX1, TNFSF13, TNS1, TOM1, TOMM40, TPCN2, TPP1, TRIB2, TRIM66, TTLL4, TUSC3, UBE2V2, UBXN1, UQCRC1, USE1, USP18, VAMP4, VAPA, VPS11, VRK1, WDR11, XRCC1, XXYLT1, YARS1, ZC3H4, ZC3H8, ZFAND1, ZFP3, ZFP36L2, ZFP37, ZKSCAN1, ZNF202, ZNF217, ZNF367, ZNF562, ZNRD2, ZRANB3, ZW10

Column: NIHMS882515-supplement-Supp_Table_4.xlsx-GSEA_Genesets_Analyzed-NDUFV2
Caption: to annotate differentially enriched biological pathways (Fig. 2b, c, Extended Data Fig. 4, and **Supplementary Table 4a–f**)
Genes (322): ABCC5, ABHD4, ACKR3, ACP1, ACSL1, ACVR1B, ADD2, AMFR, AP1AR, APP, ASB6, ASPM, ATG2A, ATMIN, ATP23, ATP6V0E1, BACE2, BCL2L1, BEX3, BHLHE40, BMP2K, BRCA1, BTF3, BTG1, C17orf58, CADM4, CAP2, CASP6, CAT, CBFA2T2, CBX5, CCDC88C, CCNB2, CCP110, CD70, CD83, CDC34, CDC42, CDH11, CDK1, CDK2AP1, CDK5RAP1, CDK6, CDK9, CEBPZ, CELF1, CENPN, CEPT1, CGREF1, CHD3, CHD9, CHKA, CHST15, CIRBP, CMAS, COASY, COL27A1, COL6A1, COL9A3, COPZ2, CPEB3, CSTB, CTSO, CYB561, CYP51A1, DCUN1D3, DGKG, DHX8, DHX9, DISP1, DKC1, DLL3, DNAJA3, DOP1A, DSCC1, DUSP1, E2F6, EBNA1BP2, EID1, EIF1, EIF3E, EIF3F, ELK3, EML4, ENPP2, ENSA, EPB41L2, ERAL1, ERCC4, F12, FANCI, FASTK, FBP1, FBXL18, FLVCR2, FOXF1, FSAF1, GALNT10, GEMIN6, GFOD1, GLRX5, GNE, GPRC5B, GSR, GUCY1B1, GUK1, HACD2, HDAC8, HDAC9, HEBP2, HEXIM1, HEY1, HIPK3, HMGCS1, HOXA10, HOXD11, HP1BP3, ICAM2, ID4, IDS, IFI16, IFITM1, IFITM2, IGF2BP3, INPP5A, IRAK4, IRF2, ISG20L2, ITGA6, ITGB1BP1, ITGB1BP2, ITGB3, JAG1, JTB, KHDRBS1, KICS2, KLF11, KLF7, KRT18, LANCL2, LARGE1, LARP4B, LARS1, LEPR, LGALS8, LGMN, LOC391322, LRRFIP1, LTBP1, LY6E, LYPLA1, MAGED1, MAOA, MAP3K10, MAP3K5, MAPRE1, MAVS, MCM5, MCUB, MELK, MET, METTL1, MIPOL1, MLLT11, MMAA, MNT, MOB3A, MRE11, MRPS15, MRS2, MS4A3, MSN, MTMR9, MTX1, MYB, MYO10, N4BP1, NCS1, NDRG4, NDUFS1, NFYC, NOB1, NOL3, NOSIP, NRCAM, NUDT7, NUP155, OSBPL5, PALD1, PARP4, PAX8, PDAP1, PDIA4, PGK1, PICALM, PIGN, PIGV, PIK3R1, PIP4K2B, PITPNC1, PLEKHA7, PLK3, PLPP1, PLPP3, PMEL, PNPLA6, POLR3H, POMT1, POU4F1, PPAT, PPIL1, PPOX, PPP1CC, PRCP, PRPF4, PSMC2, PSMD4, PSMD6, PSRC1, PTAR1, PTPRM, PTPRS, RANBP2, RCAN3, RFC1, RFC3, RFC4, RGMB, RGS16, RGS2, RHOB, RHOG, RNF167, RNF4, RPA2, RPL11, RPL29, RPP40, S100A13, SBNO2, SEC11A, SEC14L1, SEMA4D, SEPHS1, SFRP1, SGCE, SGK1, SIAH1, SLC12A9, SLC16A3, SLC17A5, SLC25A37, SLC25A51, SLC2A3, SLC35E1, SLC75A1, SMAP2, SMG7, SNRK, SNRPD2, SNX17, SNX18, SORBS1, SPARC, SPHK2, STING1, STIP1, STMN1, SYNGR2, SYPL1, TAX1BP1, TBK1, TBL1X, TCEAL9, TFCP2L1, TGIF1, TIA1, TIGD3, TIMP3, TJP2, TLE4, TM9SF3, TMA7, TMEM256, TNFRSF25, TP73, TPM1, TRAF5, TRIB1, TRIM25, TRIM36, TRIP13, TSC22D3, TUBB6, U2AF1, USP19, USP7, USP9X, VAT1, WDR35, WDR90, WEE1, XBP1, XIAP, XRCC3, ZBTB38, ZC3H4, ZCCHC14, ZFP36, ZFP36L2, ZFP82, ZFTA, ZMIZ1, ZNF14, ZNF239, ZNF37A, ZNF394, ZNF43, ZNF521, ZNF598, ZW10, ZWINT

Column: NIHMS882515-supplement-Supp_Table_4.xlsx-GSEA_Genesets_Analyzed-PRDX5
Caption: to annotate differentially enriched biological pathways (Fig. 2b, c, Extended Data Fig. 4, and **Supplementary Table 4a–f**)
Genes (325): ABCB8, ABR, ACVR2A, ADAM12, AGER, ALDH3A2, ALG3, AP1G2, APOLD1, ARL1, ARL3, ARMCX6, ARNT2, ATP5MC1, ATP6V0B, ATP6V1E2, AVEN, BABAM2, BAMBI, BANF1, BATF3, BCAR1, BCAT1, BCL2, BCLAF3, BCR, BEX4, BPTF, BTN2A1, BUB1, C9orf72, CAMTA1, CAPS, CCDC6, CD36, CDC42, CDC7, CDH11, CDK10, CDK5R1, CDK5RAP3, CDK7, CENPM, CEP41, CFL1, CHAF1B, CHD2, CHD9, CIAPIN1, CIB1, CLEC2D, CMTR1, CNKSR3, CNOT2, COASY, COL18A1, COLGALT1, COLGALT2, CRAT, CRYM, CTBS, CTR9, CTSA, CUL4B, CXCR4, DACH1, DAG1, DENND5B, DHX29, DICER1, DMD, DMXL1, DNAJB14, DNM1, DTX4, E2F1, ECI2, EIF2AK2, EIF2AK4, EIF2S2, EPB41L5, EPHB4, EPHX2, EPS8L2, ETFA, ETV5, EYA1, FDXR, FGF13, FGFR3, FKBP8, FOSL1, FOXO4, FOXP2, FSAF1, GADD45A, GADD45B, GAK, GALNT1, GCNT2, GGNBP2, GNAS, GPR137B, GPR180, GSDMD, GTF3C4, GULP1, H2BC12, HADH, HAND2, HAUS3, HAUS8, HCFC1R1, HCFC2, HES1, HEXIM1, HEY1, HIPK2, HIPK3, HLA-B, HMGB1, HNRNPA2B1, HNRNPD, HOOK3, HS3ST3B1, HSP90AA1, HUS1, HYCC2, ID2, ID3, ID4, IFFO2, INSR, IP6K2, IRF9, IRS2, ISOC1, ITGA2, ITPR1, JUNB, KARS1, KCNK5, KLF10, KLF4, KLHL20, KLHL21, KPNA6, KPNB1, LDB1, LETMD1, LIMS1, LRPPRC, LRRC14, LRRC57, MAN1A2, MAN1C1, MAP1S, MAP4K4, MBD4, MBP, MED9, METRNL, MGST3, MOAP1, MRPL19, MRPL24, MRPS18B, MSH2, MT1G, MTHFD1, MTIF2, MYH10, MYOT, NAA16, NAAA, NCKAP5, NDUFAF7, NDUFB1, NDUFS3, NEK1, NENF, NFATC1, NFX1, NFYB, NLN, NMI, NMT2, NOL7, NQO1, NR4A2, NSMF, NSUN5, NT5DC2, NUP107, PARG, PARP12, PCDH18, PCDHAC2, PER1, PFKP, PGRMC2, PHB2, PHGDH, PIGH, PIGU, PIK3R1, PIKFYVE, PIM3, PITPNM2, PJA2, PLA2G12A, PLAG1, PLAUR, PLEKHA7, PLK1, PMAIP1, PNP, POGZ, POLR2A, POLR2E, POU4F1, PPP1R14A, PPP2CA, PPP2R1A, PRICKLE1, PRKAB1, PRMT6, PRRX1, PSMB8, PSMC3, PSPH, PTPRF, RAP1GAP, RASGRP1, RASSF8, RB1, RCAN1, RCBTB2, RECQL4, RER1, RFC5, RGS19, RHOA, RNASEH2A, RND1, RPL12, RPL22L1, RPL30, RPP30, RPS2, S100A16, S100A4, SART3, SBNO1, SCARA3, SEMA4D, SFPQ, SHC3, SIDT2, SLC16A2, SLC16A9, SLC25A1, SLC39A14, SLC6A9, SMG1, SMIM7, SNRNP35, SNRPC, SNRPD3, SNX16, SOX10, SOX13, SPAG9, SPATA18, SPG7, SPIN1, SPTBN2, SRC, SRGN, SRM, SRP72, SRRT, SSPN, ST7, STAP2, STK11, STX12, SYMPK, SYNJ1, SYNM, SZRD1, TAF4, TAGLN2, TCF20, TCF4, TFAM, TGFB1I1, TLR6, TMEM109, TMEM222, TMOD2, TNFRSF1A, TRA2A, TRIQK, TTC38, TUBB, UBE2G1, UBE2Q1, ULK1, UPP1, USP34, USP49, UTP3, WARS1, WASL, WDR90, WEE1, XIAP, YWHAQ, ZDHHC24, ZFP36L2, ZMPSTE24, ZNF43, ZNF704, ZNF804A

Column: NIHMS882515-supplement-Supp_Table_4.xlsx-GSEA_Genesets_Analyzed-SURF1
Caption: to annotate differentially enriched biological pathways (Fig. 2b, c, Extended Data Fig. 4, and **Supplementary Table 4a–f**)
Genes (326): ABCC1, ADAM9, ADD3, ADSS2, AHRR, ALAS1, ALDH3A2, ALX1, ANKRD13A, ANP32A, APBA2, APC, APLP2, ARHGEF12, ARIH1, ARMC8, ARMH3, ASNSD1, ASPM, ATP6V1C1, ATRX, B4GALNT1, B4GALT5, BAX, BCAP29, BCAS1, BNIP2, BST2, C6orf62, CAMK1, CAP2, CAPN5, CARD8, CARM1, CASP3, CD2AP, CD47, CD74, CD81, CDK10, CDK3, CDKL1, CEBPG, CEBPZ, CENPV, CERS2, CFL1, CGAS, CHD1, CHST15, CLASP1, CLIC4, CNOT9, COMMD5, CPT1A, CRACR2B, CREG1, CSNK1D, CSNK1E, CSNK2B, CTBP1, CTCF, CTSB, CYBB, DAXX, DAZAP2, DCAF1, DDIAS, DDX21, DDX6, DENND1B, DENND2B, DHX58, DHX9, DLG5, DNAJC12, DNMT3B, DTYMK, DUSP1, DUSP5, E4F1, ECI2, EGLN1, EIF5A, ELL2, EMC9, ERCC5, ERCC8, ETNK2, FABP7, FAM20C, FAR1, FASN, FAT1, FBP1, FBXO5, FGFRL1, FKBP9, FMR1, FNBP1, FRMD6, GADD45A, GADD45B, GALNT3, GBA2, GCAT, GJC1, GLS, GLYR1, GMNN, GNG5, GOSR1, GPC1, GPLD1, GPRC5B, GPX8, GSN, H2AX, HIF1AN, HMGCS1, HSP90AA1, HSPA9, ICMT, ID3, IFI27L2, IGF2R, IP6K2, IRAK1, IRF9, ITGB8, KAT2A, KBTBD11, KBTBD7, KDM6B, KITLG, KRABD3, KTN1, LAPTM4A, LIPT2, LPCAT1, LRP2, LRP8, LRRC27, LYAR, LYSMD3, MAPKAPK5, MARCKS, MED8, MEIS1, MEST, METTL5, MGST2, MID1, MIS18A, MLH1, MMP2, MOK, MPC2, MR1, MRPS22, MRPS28, MSRA, MTHFR, N4BP2L1, NATD1, NBN, NCOA1, NDC1, NDC80, NDRG3, NDUFB5, NDUFS4, NEK4, NETO2, NFKB1, NFX1, NFYA, NHERF1, NHSL1, NIPBL, NOL8, NR3C2, NSUN2, P2RX7, PARP8, PAX8, PER3, PEX14, PEX7, PFKP, PFN2, PHGDH, PIGB, PIK3CB, PKNOX2, PLA2G15, PLK1, PLXNA3, PMPCA, POLI, PPM1A, PPP1R12B, PPP1R14A, PPP1R1C, PPP2R1A, PPP4R3B, PRKACA, PRKD3, PRMT5, PROS1, PRPF3, PRPS2, PSIP1, PSMC4, PSMG1, PTPRG, PTPRK, PTPRO, PUM2, RAB11FIP4, RAB31, RAB4A, RANBP6, RAP2A, RBMS2, RECQL4, RERG, RETREG1, RHOB, RNASE4, RNF181, RPA1, RPL10, RPL13, RPS20, RRAS2, S100A11, S100A13, S100A4, SAC3D1, SCARA3, SCFD1, SCIN, SCML1, SCN1B, SDC1, SEC24D, SEMA4D, SERPINE2, SGCB, SGK3, SIGMAR1, SLC1A4, SLC20A2, SLC39A3, SLC7A1, SLC7A6, SLC9A6, SLFN12, SMIM12, SNN, SNRNP40, SNRPC, SNRPE, SOCS2, SORT1, SPARC, SPEF2, STAT6, STIM1, STX3, SYNJ2, TAB1, TAGLN2, TBCCD1, TCAF1, TCF19, TCF3, TCF7L2, TDG, TENT4A, TFCP2L1, TGFA, TIMM23, TIMP2, TKT, TMC6, TMEM129, TMEM216, TMEM9B, TMPO, TNC, TNFAIP3, TOP2B, TOPORS, TPD52, TPM3, TPR, TRIM52, TROAP, TSPYL2, TTC39C, TXNDC11, TXNDC5, UBD, UBE2B, UBE2QL1, UBE3A, UBR5, UFD1, UGCG, UGDH, USP13, USP39, VHL, XBP1, YIPF6, YWHAE, ZFP36, ZFYVE1, ZHX3, ZNF211, ZNF45, ZNF630, ZNF827, ZW10

Column: NIHMS882515-supplement-Supp_Table_4.xlsx-GSEA_Genesets_Analyzed-DAP3
Caption: to annotate differentially enriched biological pathways (Fig. 2b, c, Extended Data Fig. 4, and **Supplementary Table 4a–f**)
Genes (322): ACACB, ACOT2, ACVR1, ACVR2A, ADCY7, AEBP2, AHNAK2, AKT1, ALDH5A1, AMD1, ANKRD10, ANTXR1, APP, ARID5B, ARL4A, ARL6IP5, ARMC10, ARNT2, ATIC, ATP13A3, ATP5PD, ATP6V0A1, ATP6V0D1, ATXN7L3B, BAZ1B, BBC3, BCL2L2, BICRAL, BID, BIN1, BIRC5, BLVRB, BMPR1B, BRSK1, CACYBP, CARS1, CDC20, CDK10, CDK2, CDK5R1, CDK5RAP1, CDKN1A, CEBPG, CEP350, CEP57, CHAF1A, CIRSR, CLCN2, CLN3, CPVL, CRIM1, CRYZL1, CTCF, CTSC, CUX1, CXXC4, DCLRE1B, DDOST, DEAF1, DEK, DENND2D, DGCR2, DLG1, DLGAP5, DNTTIP2, DRAM2, DUSP2, DYRK1A, ECD, ECT2, EDEM2, EGR2, EHBP1L1, EIF1AX, ELP4, ERBB3, ERLIN2, ERN1, ERP29, ETF1, FABP5, FBL, FBLN1, FBP1, FERMT2, FGFR2, FIBP, FOXC1, FUBP1, FZD2, GADD45A, GGNBP2, GPS1, GSR, GYS1, H2BC5, HEBP1, HERC4, HEYL, HLA-C, HLTF, HSD17B11, HSD17B7, HSPA5, HSPD1, HUS1, ICMT, INSIG2, IPO5, IRS2, ITGAV, ITM2C, KEL, KIAA0319L, KIF11, KIFAP3, KLHDC3, KREMEN1, LARP7, LBR, LDLR, LHFPL6, LIF, LIMK1, LIMK2, LRATD2, LRP10, LSM5, LUC7L, M6PR, MAD2L2, MALT1, MAMDC2, MAN1A2, MAP2K1, MAP3K2, MARCKSL1, MAVS, MBOAT2, MBTPS2, MCAM, MCM3, MCM5, MDH2, MEF2D, MEGF10, MIDN, MPST, MRPS7, MSX1, MT1A, MTM1, MTMR14, MYL6B, MYO5C, NBN, NCOA4, NCOA7, NDC80, NDEL1, NDUFAF1, NDUFS2, NEK2, NEK6, NFATC2, NFIL3, NHERF2, NLK, NLRX1, NOL11, NPM3, NR3C1, NUDCD1, NUDT3, NUDT4, NUSAP1, OBSL1, ORC2, OXCT1, P2RY1, P4HA1, PAK2, PAWR, PBK, PBLD, PCDHB15, PCNX1, PDE4B, PDLIM7, PDZD7, PFN1, PI4K2B, PICALM, PIGC, PIGT, PIR, PJA2, PLEKHO2, PLP2, PLSCR1, PLXNB1, PMAIP1, POLH, POLRMT, POP5, PPP1R15A, PRKACB, PRKD1, PROM1, PRR11, PRXL2A, PSMC3IP, PSMC5, PSMD1, PSRC1, PTPRS, RAB3D, RAB8B, RAMP1, RBCK1, RBFA, RCAN1, RELB, RFC2, RFC5, RGMB, RGS2, RHOB, RHOC, RMND1, RNASE4, RPA2, RPL15, RPL19, RPS18, RPS3, RPS7, RSF1, RTN3, RUNX1, S100A6, SACS, SAXO6, SCARF2, SCD, SCIN, SDE2, SERTAD2, SGMS1, SHROOM2, SIK2, SIPA1L2, SIVA1, SLC25A10, SLC25A46, SLC27A3, SLC46A3, SLC5A6, SLC75A1, SLC7A5, SMC2, SMC4, SMCHD1, SMCO4, SMIM11, SNRPF, SNX29, SOAT1, SPIN3, SPPL2B, SRI, STBD1, STK10, STRN3, STX4, TAF11, TAF3, TAF5, TBC1D13, TBC1D8, TCF12, TCN2, TFAM, TGFB3, TIMM44, TIMP2, TLE1, TMED9, TMEM237, TMEM39B, TNFRSF1A, TOMM20, TOPBP1, TOX, TPM1, TRAFD1, TRO, TSPAN15, TSPAN3, TSPO, TUBB, TUBB2A, TXNDC9, TYMS, UBD, UBE2J1, VEGFA, VOPP1, WEE1, WFDC1, WHR1, WWC1, YOD1, ZC3H3, ZFP1, ZFYVE16, ZNF221, ZNF23, ZNF263, ZNF277, ZNF524, ZNF804A

Column: NIHMS882515-supplement-Supp_Table_4.xlsx-GSEA_Genesets_Analyzed-NDUFAF1
Caption: to annotate differentially enriched biological pathways (Fig. 2b, c, Extended Data Fig. 4, and **Supplementary Table 4a–f**)
Genes (318): ABCA2, ABCB6, ACTR3, ADAM10, ADD2, ADGRL3, AGGF1, AGO4, AGPAT5, AHNAK, AKT1, ALCAM, ALDH5A1, AMD1, AMFR, AMOTL2, AMT, APH1A, APOE, ARAP2, ARF6, ARFGAP3, ARHGEF19, ARHGEF7, ARID5A, ARID5B, ATL1, ATM, ATP11A, ATP6V1C1, ATP7B, AZGP1, BACE2, BAIAP2, BCKDHB, BID, BIRC2, BORCS6, BRD2, BTBD3, BZW2, C6orf120, CAD, CALCOCO1, CALML4, CAST, CCDC88C, CCN2, CD151, CD55, CD70, CDC27, CDC42EP5, CDK4, CDK6, CDKL3, CDKN2C, CEP70, CERS6, CETN2, CFL2, CHCHD10, CHSY1, CITED2, CKS1B, CMTM3, CNIH1, CNP, CNPY2, CPNE3, CREB5, CRIM1, CSF1, CTSB, CTSD, CYB5B, CYCS, DAG1, DCTN1, DDOST, DDX17, DESI1, DESI2, DLG1, DLG5, DNAI4, DSCAM, DUSP6, DYNLT2B, EIF3A, EIF3J, ELL, ELP3, ENAH, ERBB2, ERCC3, ERN1, FAM131A, FAM174B, FANCC, FAR1, FARS2, FARSB, FBXO16, FEZ2, FH, FHL2, FOSL1, FOSL2, FOXO1, FRYL, GAL3ST1, GAMT, GLUD1, GM2A, GPATCH4, GPR137B, GRIA3, H1-2, HDAC2, HDHD5, HELQ, HFE, HMGA1, HPCAL1, HRAS, HSPA6, IDH3A, IL1RAP, IPO9, ITGB6, ITSN1, IVNS1ABP, KCNS3, KDM6A, KIAA0040, KIF11, KIF15, KIF2A, KLHL13, KPNA2, LAYN, LBR, LETMD1, LMBR1L, LMNB1, LRRC8A, LYPD1, LYSMD4, MACIR, MAFK, MAP2K7, MAX, MBNL1, MCM6, MDH2, MDM4, MED10, MFAP1, MPHOSPH9, MPZL1, MPZL3, MRPL9, MRPS22, MTSS1, MYADM, MYB, MYBL2, MYCL, NDUFS2, NDUFS3, NEK2, NEMP1, NET1, NFATC3, NIN, NOLC1, NPTN, NR2F2, NR3C2, NRIP1, NT5C3A, NUCB1, NUPR1, ORC2, OSGIN1, OSR1, OTUD4, P3H3, P4HA2, PAFAH1B1, PALLD, PAWR, PCBP2, PCCA, PDCD2, PDE4B, PEX16, PGM2, PHACTR2, PHC1, PHKA1, PIGS, PIK3CD, PKN2, PLAAT3, PLCXD2, PLXNB1, PMS1, PODXL, POFUT2, POLA1, POLR1F, PPM1A, PPP1R16B, PRKAA1, PRR11, PSAP, PSMC6, PSMD8, PTCD2, PYCARD, RAB1A, RAB3D, RABEP1, RAP1GAP2, RASGEF1B, RBM33, RBPMS, RCOR3, RIN3, RNASE4, RNASEH2A, RPA3, RPA4, RPL17, RPL38, RPL4, RPN1, RPUSD3, RRAS2, RRM1, S100B, SCAPER, SEMA4A, SERAC1, SERTAD2, SFSWAP, SGF29, SGPP1, SH3BGRL2, SH3GLB1, SLC11A2, SLC16A3, SLC16A4, SLC39A1, SLC8B1, SLPI, SMARCC1, SMC4, SNAPIN, SND1, SNRPG, SP100, SPART, SPDL1, SPTBN1, SREK1, SRF, SRSF8, SSBP2, SSPN, STX3, STXBP3, SYN3, SYNE2, TAF1D, TAF6L, TAOK1, TAP1, TARDBP, TCEAL4, TIA1, TIAM2, TIMM10, TIMM44, TJP1, TLE4, TMEFF1, TMEM165, TMEM208, TMEM217, TMF1, TNFAIP6, TNIP1, TNPO3, TOM1, TOMM20, TPM2, TPST1, TRIB1, TSC22D3, TSPAN5, TYK2, TYMP, UBA1, UBE3B, UGT2B7, UQCRB, VASH2, WDR59, WSB1, XPR1, YWHAZ, ZNF222, ZNF23, ZNF277, ZNF749

Column: NIHMS882515-supplement-Supp_Table_4.xlsx-GSEA_Genesets_Analyzed-NDUFS8
Caption: to annotate differentially enriched biological pathways (Fig. 2b, c, Extended Data Fig. 4, and **Supplementary Table 4a–f**)
Genes (318): ABCB7, ABCC5, ACER3, ADAM12, ADAT2, AEBP1, AFF1, ALX1, ANGPTL2, ANK3, ANXA1, AOPEP, AP3S2, ARAP2, ARHGAP21, ARID4A, ARID5A, ATF6, ATG12, ATP5F1D, ATP5MC3, ATP5MJ, ATP6V0C, ATP6V0D1, ATRNL1, AZGP1, BAG6, BCAR3, BEX5, BMP2, BSG, BTF3, BZW1, C6orf89, CALD1, CARHSP1, CASP7, CASP8AP2, CBX3, CCNB2, CDC34, CDK1, CDK5RAP1, CDK7, CDK9, CHD4, CHEK1, CLDN7, CLIP4, COL8A2, COPS7B, COQ10B, CRIM1, CSNK1G3, CTSB, CTSF, CUL5, CUX1, CXCL16, CYTH3, DBN1, DBP, DCTN2, DDX25, DDX5, DEAF1, DNAAF4, DNALI1, DOCK4, DRAP1, DSTN, DUSP14, ECM1, EIF4G1, ELMO1, ELP2, EMC8, EMP3, ENAH, EPB41, ERCC5, ERG28, F8, FAM171A1, FEZ1, FMNL2, FMNL3, FNBP4, FOSL1, FOXO3, FRK, FSTL3, FZD5, GAL3ST1, GCH1, GCLM, GGH, GLDC, GNAI2, GNE, GOT2, GPNMB, GPR19, GSTP1, GSTT1, H2BC21, H4C3, HBS1L, HDGFL3, HERC4, HERC6, HOXD9, HSPA13, HSPA1B, HUNK, IBTK, IDUA, IFT56, IGF2BP2, IMMP2L, IRAK1, ITGB6, KCNK1, KDM4A, KDM4B, KIF4A, KLHL6, KPNB1, KRTCAP2, LAMB1, LARP4, LDB1, LEF1, LGMN, LIMD2, LIN7C, LPGAT1, LSG1, LSM10, LSM12, MAGED1, MANF, MAP1LC3B, MAP4K2, MCAM, MCUR1, MED22, MERTK, MFN2, MIF, MORC3, MOSPD1, MPHOSPH6, MPRIP, MRPL39, MRPL48, MRPS24, MT1X, MT2A, MX1, MYG1, MZF1, NAMPT, NDRG2, NDUFA11, NDUFB7, NECTIN2, NEK7, NELL2, NF1, NFAT5, NFKBIL1, NIN, NNT, NOLC1, NOP56, NPAS2, NPR2, NQO1, NTS, NUCLEOLIN, NUP107, NUP62, NUSAP1, OSGEPL1, OSR1, PABPC1L, PAG1, PBX3, PCLAF, PCNX3, PCYT1A, PDAP1, PDIA5, PDK2, PFKFB2, PFKFB3, PFKM, PHKG2, PHLDA1, PIGA, PIK3R1, PKN1, PLPP1, PPIL3, PPP3CC, PROS1, PRPF40A, PRSS23, PSD3, PSMB5, PSMB6, PSMB8, PSMD1, PTGR3, PTPN11, PTPN2, PTPRD, PTPRM, PTPRO, PURB, PYCARD, RAB20, RAB5B, RAI1, RAPGEF6, RB1, RB1CC1, RBM26, RCAN1, RND3, RNF2, RNF5, RPGR, RPL11, RPL18, RPN2, RPS13, RPS27, RXRA, S100A6, S100PBP, SAC3D1, SAP30, SC5D, SCCPDH, SCML1, SCUBE1, SEMA5B, SERP2, SF3A3, SH3BP1, SHCBP1, SHROOM4, SIDT2, SLC16A1, SLC16A14, SLC16A6, SLC24A1, SLC25A12, SMG6, SMUG1, SNCAIP, SNX1, SPP1, SPTAN1, ST3GAL2, STAM2, STEAP3, STK32B, STMN1, STOM, STUB1, STXBP3, TBCE, TCF7L1, TGIF2, TLN1, TMC6, TMED4, TMEM158, TMEM259, TMEM38B, TMEM43, TNFRSF1A, TOMM20, TPD52, TPST1, TPST2, TREX1, TRIM14, TRIM21, TRIM24, TRIP13, TSEN54, TTC3, TTF2, TUBB, TXNIP, UBE2C, UBE2D1, UCN, UPP1, UQCC5, USP7, VEGFA, VLDLR, WARS1, WDHD1, WFDC2, YWHAZ, ZBTB3, ZEB2, ZFP36L1, ZMIZ1, ZNF136, ZNF148, ZW10

Column: NIHMS882515-supplement-Supp_Table_4.xlsx-GSEA_Genesets_Analyzed-Unnamed_213
Caption: to annotate differentially enriched biological pathways (Fig. 2b, c, Extended Data Fig. 4, and **Supplementary Table 4a–f**)
Genes (310): AASS, ACAA2, ACSL1, ACSS1, ACTG2, ACVR1, ADD1, ADM, AIFM2, AIRIM, AK3, AK4, AKAP6, ALAS1, ALDH3A2, ALG13, AMPD2, ANAPC15, APEX1, ARHGEF7, ARSJ, ASF1A, ATF3, ATG12, ATP1B1, ATP5F1A, BCL11A, BCL2, BET1L, BEX3, BNIP3, C6orf62, CAND2, CAPNS1, CBFB, CBX4, CDC34, CDC42EP3, CDC7, CDK16, CDK6, CDK7, CDK9, CEBPB, CEP43, CEP85, CHD2, CHURC1, COL18A1, COL2A1, COLGALT2, CPD, CPE, CREBL2, CRYZL1, CTCF, CTSH, CYP27B1, DCC, DDR1, DGAT2, DIP2C, DNMT1, DPP3, DUSP9, DYNLT3, DYRK1A, E2F6, ECI2, EHHADH, EIF2A, EIF4G2, ELL2, EOLA1, EPM2AIP1, EPRS1, ERBB3, ERCC2, ERCC6, ERLN, ESPL1, ETFDH, F11R, FBXL18, FBXL4, FNDC4, FST, FZD7, GABBR1, GABRA2, GCNT1, GCNT2, GDE1, GHDC, GLA, GLI3, GLRB, GLRX2, GLS, GPATCH2L, GPSM2, GRB2, GRIA4, GSTO1, GSTP1, GTF2H2, GULP1, HDAC9, HDGF, HEY2, HIVEP3, HK1, HNRNPDL, HOMER1, HPS6, HTATSF1, ID1, ID4, IFI16, IFI30, IFIT2, IFIT3, IFNGR1, IFT27, INCENP, INSR, IRAK1, IRF4, IRS2, JPH1, KCNJ3, KCTD15, KHDRBS1, KIAA1671, KIF15, KIF1C, KITLG, KLF11, KLF3, KLHL9, KMT5A, KPNA4, KREMEN1, LAMC1, LAMP1, LIN7A, LPCAT1, MAGED2, MAP1B, MAX, MBD1, MELK, MGST2, MICALL1, MLH3, MMP16, MMUT, MORN4, MRE11, MRPS35, MSH2, MSMO1, MSRB1, MSRB2, MTPAP, MYD88, MYLK, MYO5B, NDRG1, NDUFAF2, NDUFS1, NDUFS3, NDUFS8, NFATC1, NFX1, NINJ1, NOP16, NOP56, NOTCH1, NPM1, NR3C1, NRGN, NRXN1, NSUN2, OLAH, ORC1, OSBPL6, OSR2, OXSM, P4HTM, PABPN1, PACC1, PAK1, PALLD, PAPOLA, PDE4DIP, PFKFB3, PHKA2, PHLDA1, PI4K2A, PIGN, PIGO, PIGZ, PIK3R3, PJA1, PLIN2, PLP1, PLTP, PNP, POC1B, PODXL, POLD4, POLH, POLI, PPARGC1A, PPAT, PPP4C, PRC1, PRDX3, PRDX6, PRKACB, PRKAR2B, PRKCD, PRKCZ, PRPS1, PSMB9, PSMD2, PSMD4, PSMD7, PSME4, PTK7, PTPRE, PURA, PURB, PXK, PYCR1, QKI, RAB31, RACGAP1, RAD23B, RAI14, RALY, RAP2B, RAPGEF4, RBX1, RCOR1, REL, RGP1, RHOG, RIMKLA, RNF6, RPL18A, RPS27, RPS27A, RRP1B, RTKN, SCUBE2, SGO2, SHMT1, SIVA1, SKAP2, SLC22A5, SLC25A39, SLC26A4, SLC33A1, SLC4A7, SMG5, SNRPD1, SNX5, SP100, SRPRB, STARD5, STK17B, STK39, STRADA, STX10, SUSD6, TAB2, TAF11, TAP2, TAPBP, TARDBP, TERF2, TET1, TF, THBS2, TIPRL, TMBIM6, TMED4, TMEM69, TOMM40, TPR, TRIO, TSPAN13, TSPYL2, TSPYL4, TWF1, TWF2, UGCG, UNK, UPP1, UVRAG, VPS16, YES1, ZBTB20, ZC3H12C, ZCCHC10, ZFP36L2, ZNF138, ZNF664

Column: NIHMS882515-supplement-Supp_Table_4.xlsx-GSEA_Genesets_Analyzed-Unnamed_214
Caption: to annotate differentially enriched biological pathways (Fig. 2b, c, Extended Data Fig. 4, and **Supplementary Table 4a–f**)
Genes (308): A2M, AATF, ABCA3, ABCC4, ABHD5, ACVR1, ACVR2A, ADCY9, ADGRL1, ADRB2, ADRM1, AFAP1L1, AGAP3, AHNAK, AHSA1, AK2, ANKLE2, APC, APP, ARHGEF18, ARID3B, ARL1, ARNT2, ATXN1, BBOX1, BCAP29, BIN1, BIRC3, BIRC5, BMP1, BORCS8, BPTF, BRSK2, BSG, C19orf12, CASP3, CASP7, CBX4, CCPG1, CCT3, CCT4, CD68, CD74, CDC25A, CDC6, CDK11A, CDK2AP1, CDK4, CDK5R1, CDK8, CDON, CEBPZ, CFLAR, CHD1, CHD3, CILK1, CLDN7, CLGN, CLTB, CLYBL, COG8, COL4A5, COLEC11, COPZ1, CRIP1, CRYL1, CTSO, DAAM1, DAAM2, DAB2, DAD1, DBI, DBNDD2, DCXR, DEDD, DHDDS, DHFR, DHRS1, DNAJB11, DNAJC1, DNAJC9, DOCK8, DPF2, DPYD, DUSP1, DUSP7, DYNC1H1, ECHDC2, EDIL3, EEF1D, EFNB1, EGR1, EIF3I, EIF4EBP2, EIF4G3, ELAC2, ELOVL2, ELP1, EMID1, ETNK1, FAAP20, FAIM, FAM234B, FBXO15, FGF7, FOS, FOXC1, FOXO1, FST, FUT8, FZD2, G6PC3, GABPB1, GABRA3, GALK1, GALNT6, GCA, GEMIN6, GID8, GIT2, GMDS, GNAS, GNG12, GNG4, GOLGA2, GOLGA8A, GORASP1, GPAM, GPRASP2, GRSF1, GTF3C6, GTSE1, GULP1, GYPC, H1-2, HDGFL3, HFE, HIF1A, HIPK2, HMGA1, HMGB1, HSPD1, HUS1, HUWE1, IDH3B, INF2, ING1, INHA, INTS10, IP6K2, IRX5, ITCH, ITGA6, ITGB6, ITPKB, ITPRID2, KIF11, KLF7, KNL1, LAMB2, LARP6, LATS2, LGMN, LIMD2, LIN7C, LITAF, LRIG1, LRR1, LSM7, LST1, LTB4R, LTK, LYRM4, LZTFL1, MACO1, MAGEA6, MAML3, MAN1A2, MAP3K3, MAP3K5, MAPK6, MAPKAPK3, MCM6, MEF2C, MGST3, MICA, MID1IP1, MIF, MIOS, MPP3, MPZ, MRPL18, MRPL47, MSH6, MT1A, MT1X, MYH9, MYO1E, N4BP2L2, NAT1, NCAPD2, NDUFB10, NEGR1, NEK9, NF2, NFATC1, NFIC, NHERF1, NONO, NR4A3, NRXN1, OLA1, OS9, PCBP4, PCDH9, PDCD2, PDE4DIP, PDK4, PDLIM1, PDLIM3, PIGA, PINK1, PIP4K2B, PITPNC1, PLRG1, PLXNB3, POLR1E, POLR2J2, POU3F2, PPARD, PPARGC1B, PPM1B, PPM1G, PPP2R5C, PRKCA, PRSS23, PSMD9, PSMG1, PXK, RAB23, RAB3B, RACK1, RAN, RANGRF, RBBP8, RBM25, RGS16, RIDA, RPL19, RPS3A, RRM2, RSAD1, S100A10, S100A11, SAP18, SCUBE3, SERPINF1, SLC25A40, SLC2A6, SLC35B2, SMAD1, SMAD3, SMC3, SNRNP40, SNRPA1, SNRPB2, SORBS1, SPDL1, SPTBN1, STS, SUFU, SYAP1, SYNCRIP, SYPL1, TAF12, TARBP1, TBC1D22B, TECPR1, TFAP2E, TGFB2, TGFBR3, TLE3, TLK1, TLN1, TMEM106C, TMEM67, TMSB10, TNKS, TOMM40, TRNT1, TSPYL2, UBA52, UCK2, UHRF1, ULK3, UPP1, UQCRC1, UQCRC2, UTP14A, VEGFB, WWP1, WWTR1, XRCC3, ZBTB7B, ZNF140, ZNF185, ZNF446, ZNHIT1
